Paper: PMC6172286
Source: Rummagene, which extracts columns of genes from supplementary tables. Genes are given as human symbols even where the study used another organism, and not in the table's order.

Column: 41467_2018_6539_MOESM7_ESM.xlsx-Supplementary_Data_4-Unnamed_1
Caption: Supplementary Data 4
Genes (31): BLOC1S5, RPL28, ACADVL, ONECUT2, ATP6V1G3, SAA2, TMEM238, RBIS, NTM, CA1, BMP3, UBE2S, SAA1, TSPAN2, GOLM2, KCNG4, TMPRSS12, IL33R, TRIM58, IL18R1, RBMS2, SPG11, NPPB, CTDSPL2, SAA2-SAA4, ARMC9, ITGA4, LSM6, SERPINB3, HSD17B11, MTHFSD
